Gene lists read by software from the paper's tables and supplementary files (Rummagene). Names were converted to human gene symbols, whatever the organism studied; row order is not kept.

Genes (30): MYF5, TPM2, WNT10B, TGFB2, GSK3B, MDFIC, SFRP4, ACTA1, MYH4, MYF6, TNNT1, MYOD1, TGFB1, TGFBR1, SMAD6, SMAD3, FZD3, WNT5B, CTNNB1, PAX3, ENG, MYL1, WNT2B, FZD8, SMAD1, FZD9, TNNT3, TGFBR3, SMAD4, WNT6
Column: pone.0090561.s007.docx-0-Gene_symbol
Caption: exception of the Myl1 gene which expression was markedly downregulated in failing myocardium (see **Table S4**)  Selective data set derived from the microarray database.(DOCX)  Click here for additional data file

Paper: PMC3942452
